Source: Rummagene, which extracts columns of genes from supplementary tables. Genes are given as human symbols even where the study used another organism, and not in the table's order.

Genes (15): CERS1 CERS2 CERS3 CERS4 CERS5 CERS6 DEGS1 DEGS2 FA2H GAPDH SPTLC1 SPTLC2 SPTLC3 SPTSSA SPTSSB
Column: mmc2.docx-1-Gene_Name
Caption: Supplemental tables

Paper: PMC9708920
